Gene lists read by software from the paper's tables and supplementary files (Rummagene). Names were converted to human gene symbols, whatever the organism studied; row order is not kept.

Genes (5): ACTB, B2M, GAPDH, HPRT1, TBP
Column: pone.0129961.s001.docx-0-Gene
Caption: internal control (reference gene) to normalize gene expression (primer sequences used are shown in **S1 Table**)  Assessment of reference genes for qPCR.(DOCX)  Click here for additional data file

Genes (8): ACAN, COL10A1, COL1A1, COL2A1, HPRT1, MATN1, MMP13, SOX9
Column: pone.0129961.s002.docx-0-Gene
Caption: analyses and >2 cycles higher than the negative control, melting temperatures were also consistent (**S2 Table**)  qPCR primer characteristics.(DOCX)  Click here for additional data file

Paper: PMC4468209
